Paper: PMC12652853
Source: Rummagene, which extracts columns of genes from supplementary tables. Genes are given as human symbols even where the study used another organism, and not in the table's order.

Column: ijms-26-11209.nxml-Table_A1-HICGP; ijms-26-11209.nxml-Table_A2-Proteins; ijms-26-11209.nxml-Table_A3-Proteins; ijms-26-11209.nxml-Table_A4-Proteins; ijms-26-11209.nxml-Table_A6-HICGPs
Genes (56): ACKR3, ADRA2A, ADRA2C, ANXA1, CCL19, CCL2, CCL20, CCL25, CCL27, CCL8, CCR10, CCR5, CCR7, CCR9, CHRM2, CXCL12, CXCL13, CXCL2, CXCL3, CXCR3, CXCR5, CXCR6, FPR3, GALR2, GALR3, GNA13, GNAI1, GNAI2, GPER1, GPR18, HCAR3, HEBP1, HRH4, HTR1D, HTR1E, HTR1F, HTR5A, NPY, NPY1R, NPY5R, OPRK1, OXER1, OXGR1, PDYN, PENK, PNOC, PTGDR2, S1PR2, S1PR3, SST, SSTR1, SSTR3, SUCNR1, TAS2R14, TAS2R20, TAS2R5

Column: ijms-26-11209.nxml-Table_A7-Proteins_Abbreviation
Genes (59): ACKR3, ADRA2A, ADRA2C, ANXA1, CCL19, CCL2, CCL20, CCL25, CCL27, CCL8, CCR10, CCR2, CCR5, CCR7, CCR9, CD4, CHRM2, CXCL12, CXCL13, CXCL2, CXCL3, CXCR3, CXCR4, CXCR5, CXCR6, FPR3, GALR2, GALR3, GNA13, GNAI1, GNAI2, GPER1, GPR18, HCAR3, HEBP1, HRH4, HTR1D, HTR1E, HTR1F, HTR5A, NPY, NPY1R, NPY5R, OPRK1, OXER1, OXGR1, PDYN, PENK, PNOC, PTGDR2, S1PR2, S1PR3, SST, SSTR1, SSTR3, SUCNR1, TAS2R14, TAS2R20, TAS2R5

Column: ijms-26-11209.nxml-Table_4-HICGPs
Genes (23): ACKR3, ADRA2C, CCL2, CCL25, CCL27, CCL8, CCR5, CCR7, CXCL12, CXCL13, CXCL2, CXCL3, CXCR3, CXCR6, GPR18, HTR5A, NPY1R, NPY5R, OPRK1, PENK, PNOC, PTGDR2, SSTR3

Column: ijms-26-11209.nxml-Table_5-Protein
Genes (55): ACKR3, ADRA2A, ADRA2C, ANXA1, CCL19, CCL2, CCL20, CCL25, CCL27, CCL8, CCR10, CCR7, CCR9, CHRM2, CXCL12, CXCL13, CXCL2, CXCL3, CXCR3, CXCR5, CXCR6, FPR3, GALR2, GALR3, GNA13, GNAI1, GNAI2, GPER1, GPR18, HCAR3, HEBP1, HRH4, HTR1D, HTR1E, HTR1F, HTR5A, NPY, NPY1R, NPY5R, OPRK1, OXER1, OXGR1, PDYN, PENK, PNOC, PTGDR2, S1PR2, S1PR3, SST, SSTR1, SSTR3, SUCNR1, TAS2R14, TAS2R20, TAS2R5
